Paper: PMC12622440
Gene lists read by software from the paper's tables and supplementary files (Rummagene). Names were converted to human gene symbols, whatever the organism studied; row order is not kept.

Column: ADVS-12-e00838-s001.pdf-14-Unnamed_0
Genes (7): CDC42 MYC FOXM1 RB1 CDC6 CCND1 GAPDH

Column: ADVS-12-e00838-s001.pdf-17-GTF2E2
Genes (27): GTF3C5 GTF2F1 GTF3C6 GTF2H5 GTPBP1 GTPBP6 TAF2 TAF5L GTPBP3 TAF10 TAF12 GTF2H3 GTPBP10 TAF15 GTF3C4 GTF3C1 TAF6 TAF1C TAF6L GTPBP8 TAF4 TAF1B GTPBP2 GTF2I GTF3C2 TAF5 GTF2F2

Column: ADVS-12-e00838-s001.pdf-17-Unnamed_11
Genes (30): GTF2I GTF3C5 TAF4 GTF3A TAF1 GTF2H1 GTF3C6 GTF2IRD1 GTF2H2 GTF2F1 GTF2H4 GTF2F2 TAF4B TAF5L TAF3 TAF6L GTF2E2 GTF2H3 GTF3C2 TAF11 GTF2H5 TAF5 MNAT1 TAF8 GTF3C4 TAF13 TAF7 TAF6 TAF12 GTF3C3
